Paper: PMC4380362
Source: Rummagene, which extracts columns of genes from supplementary tables. Genes are given as human symbols even where the study used another organism, and not in the table's order.

Column: pgen.1005107.s014.docx-0-Human_Symbol
Caption: http://www.flyrnai.org/diopt shows that of the 85 Drosophila genes at least 77 have human orthologues (**S4 Table**)  Seventy seven of the eight five modifiers have a human orthologue. Drosophila full names and gene symbols are reported for every genetic hit along with the gene symbols, full names and gene ID of the corresponding human orthologue. The DIOPT system used for homology searches relies on a combination of 10 different algorithms. Human orthologues identified by only one algorithm (DIOPT score < 2) are not reported.(DOCX)  Click here for additional data file
Genes (77): STX7, NCAM1, RAP1GAP2, KIF7, CCNB1, ACTB, ZCCHC2, ITSN1, AARS1, VAMP7, GAK, CHD7, MEGF11, TINAGL1, RBM5, ZNF366, RAB5A, ITPKA, ORAI1, EEF1AKMT2, RAB32, MDH1, PIAS1, ENKD1, HM13, HERC4, YWHAZ, CORO1C, KPNB1, ATG7, PDIA6, MEF2A, SCARB1, ACSL3, TRAK1, BIRC2, BRK1, ROBO1, PAPOLG, VPS35, AIG1, KHDRBS1, PSMB5, ANKRD54, PEX10, MTF2, STK3, CNKSR2, RIT2, SIRT1, TRAP1, RPAP3, FRK, PITPNC1, NCK1, ADHFE1, MCM4, SNX17, TMEM94, TBC1D9, MTCH2, HNRNPL, ERO1B, SGTB, FGA, CUL2, STX6, GNB1L, UPF3B, CDK6, ENO1, UBE2QL1, RHBDL3, AFG1L, PLEKHG4, NR6A1, TDRD5

Column: pgen.1005107.s012.docx-0-Human_ortholog
Caption: reported in S1 Table together with the percentage of modifying activity of every modifier. **S2 Table**  List of genes with an enhancing activity. Drosophila full names and gene symbols together with the allele used for each specific gene, its stock identification number and the symbol of the corresponding human orthologue are reported. The scored phenotypes (eye, lethality) and the degree of modifying activity for every interacting gene is indicated. Known molecular activities for each enhancer were identified according to the PANTHER classification system (www.pantherdb.org).(DOCX)  Click here for additional data file
Genes (13): FGA, TBC1D9, HERC4, PEX10, HNRNPL, ITSN1, MTCH2, NCK1, MEF2A, MDH1, PLEKHG4, PDIA6, AARS1

Column: pgen.1005107.s011.docx-0-Human_ortholog
Caption: phenotypes are presented (Fig. 2C). The complete list of all suppressors is reported in **S1 Table**  List of suppressors recovered from the functional genetic screen. Drosophila full names and gene symbols are listed along with the allele used for each gene, its stock identification number and the symbol of the relative human orthologue. The degree of modifying activity is also reported for every suppressor. Known molecular activities associated with suppressors were identified using the PANTHER classification system (www.pantherdb.org).(DOCX)  Click here for additional data file
Genes (64): RHBDL3, UPF3B, ZCCHC2, VAMP7, ANKRD54, VPS35, SCARB1, BIRC2, ERO1B, ACTB, PGA3, SIRT1, GAK, PITPNC1, ATG7, TMEM94, RBM5, ITPKA, AIG1, MCM4, CUL2, NR6A1, RIT2, ROBO1, RAB32, GNB1L, CORO1C, ACSL3, CCNB1, YWHAZ, TRAK1, TINAGL1, STX6, KPNB1, CNKSR2, EEF1AKMT2, SNX17, RAB5A, KHDRBS1, ENO1, CHD7, CDK6, STK3, AFG1L, FRK, MEGF11, SGTB, KIF7, RPAP3, ORAI1, ZNF366, PSMB5, TDRD5, PAPOLG, ADHFE1, ENKD1, BRK1, STX7, RAP1GAP2, UBE2QL1, NCAM1, TRAP1, HM13, PIAS1
